Gene lists read by software from the paper's tables and supplementary files (Rummagene). Names were converted to human gene symbols, whatever the organism studied; row order is not kept.

Genes (6): ISG20, MRM2, NSUN5, PCBP3, RANBP17, RPL31
Column: medi-100-e28065.nxml--Gene_symbol
Caption: cohort. We used LASSO regression analysis to analyze the 27 prognostic RBPs, and then **1**  Genes contained in the RBP signaturePCBP3RPL31NSUN5RANBP17ISG20FTSJ2

Paper: PMC9191310
